Paper: PMC8365099
Source: Rummagene, which extracts columns of genes from supplementary tables. Genes are given as human symbols even where the study used another organism, and not in the table's order.

Column: main.nxml--Gene
Caption: mitochondrial (M1 to M6) (Figure S1B), and nuclear (N1 to N7) patients (Figure S1C) (**Table 1**)  Features of subjects in control, mitochondrial, and nuclear groupsnoneMT-ND4MT-ND1Peron et al., (2020)MT-TL1MT-ATP6PANK2OPA1POLGTWNK
Genes (7): MT-ATP6, MT-ND1, MT-ND4, OPA1, PANK2, POLG, TWNK
